Paper: PMC8739237
Source: Rummagene, which extracts columns of genes from supplementary tables. Genes are given as human symbols even where the study used another organism, and not in the table's order.

Column: main.nxml--Gene_symbol
Caption: transport activity, developmental process, biomineral tissue development, structural process, and physiological process (Fig. 1; **Table 3**)  Representative differentially expressed genes with higher expression levels in dental pulp than in gingivaBiomineral tissue developmentCALB1GPC3AMBNWDR72NESPDGFDBMP6Structural processDSPPMMP20PCDH20ADAM22ITGA10COCHPVRL3FERMT2Developmental processMAP1BRELNFAT3SLIT2Immune and inflammatory processMERTKProtein modification and maintenancePTPRDMetabolism and catabolismLPPR5LPLST8SIA1Transport activitySCN7AKCNK2RANBP3LCPABCA6ATP1A2Signal transduction and regulationWIF1LGR5AKAP12GFRA1CRABP1RGS5Cell cycle and apoptosisCDK14Physiologic processCYP1B1NRXN1HEY2TFPIFGFR1ENPEP
Genes (10): SPINK7, DSPP, DMP1, VCAM1, MYC, NT5E, KRT76, KLF4, DSG1, CALB1

Column: main.nxml--Functional_category
Genes (43): NECTIN3, KCNK2, MMP20, AMBN, ENPEP, GFRA1, GPC3, AKAP12, SCN7A, NRXN1, ITGA10, CALB1, PDGFD, CYP1B1, LPL, ST8SIA1, FAT3, ADAM22, SLIT2, WIF1, RELN, DSPP, CRABP1, RGS5, HEY2, FERMT2, TFPI, PCDH20, MAP1B, BMP6, RANBP3L, ABCA6, CDK14, WDR72, PTPRD, LGR5, COCH, PLPPR5, ATP1A2, MERTK, NES, FGFR1, CP
